Paper: PMC8515037
Gene lists read by software from the paper's tables and supplementary files (Rummagene). Names were converted to human gene symbols, whatever the organism studied; row order is not kept.

Column: DataSheet2.xlsx-trans-β-Ocimene-gene
Caption: Click here for additional data file
Genes (49): GABRA2, CHRM4, MDM2, JAK3, ACHE, CA2, AOC3, IGFBP3, METAP2, GABRA1, MGLL, FAAH, VHL, ERBB2, RXRG, GGPS1, PSMB2, GABRA3, NOS2, JAK2, CA12, CHRM5, SHBG, CA1, NR1H4, CHRM1, OXER1, SLC6A4, SQLE, NOS1, MAOB, IDE, CA4, CHRM2, APOBEC3A, RXRB, GABRR1, RXRA, CXCR3, MTNR1B, ACACB, PPARD, HCAR2, GABRA5, CHRM3, HDAC2, NFE2L2, FASN, MMP13

Column: DataSheet4.xlsx-trans-β-Ocimene-Unnamed_1
Caption: Click here for additional data file
Genes (7): CXCR3, PPARA, MAOB, ACHE, CNR2, SHBG, HTR2A

Column: DataSheet4.xlsx-γ-Elemene-Unnamed_1
Caption: Click here for additional data file
Genes (70): SQLE, TERT, NR3C1, UGT2B7, ATP12A, CCR5, MGLL, ADORA3, CYP19A1, FAAH, PTGS2, HTR2C, PPARD, NR1I2, CHRM2, ADORA2A, ACHE, CXCR3, TRPV1, PGR, PPARA, PTPN6, MAOA, SRD5A2, CNR1, RORC, AR, CYP51A1, PTPN2, SERPINA6, CYP2C19, PIN1, NR3C2, GLI1, PTPN1, HSD11B1, PPARG, SLC6A2, MAOB, CDC25A, HTR2A, ALOX5, ESR1, SIGMAR1, TOP1, PTGS1, FABP3, FABP4, TRPA1, VDR, GLI2, SHBG, HMGCR, CTSD, NR1I3, SRD5A1, CNR2, BCHE, FABP5, CYP17A1, FABP1, NR1H3, CYP1A2, SLC6A4, NPC1L1, CDC25B, ESR2, ADORA1, HSD17B3, SREBF2

Column: DataSheet4.xlsx-α-Copaene-Unnamed_1
Caption: Click here for additional data file
Genes (99): NR3C1, HSD11B1, NR1H2, RBP4, PTPN6, TOP1, ADRA2C, CNR2, PLA2G4A, PTGS1, POLB, SRD5A1, CYP19A1, FAAH, PRKCH, ACP1, FABP5, MAPK3, PPARD, PLA2G1B, HIF1A, FABP3, ATP12A, ADRA2A, PTGER1, TRPA1, LSS, SQLE, UGT2B7, SPHK1, TRPV1, TOP2A, PPARA, PTGER2, SCD, PTPN1, CYP2C19, MGLL, BCHE, HSD11B2, PTPRF, TNF, CDC25A, PDE4D, NR1I2, AKR1B10, HMGCR, CDC25B, ADORA3, NR1H3, SHBG, HSD17B3, CYP17A1, SPHK2, FFAR1, HTR2A, PTGES, ALOX5, DHCR7, NR1I3, CNR1, PPARG, FABP1, CCR5, SLC6A2, SLC6A4, PGR, ESR2, TERT, ADORA1, NOS2, SREBF2, NPC1L1, CES1, ACHE, SLC6A3, PTPN2, ADORA2A, FABP4, RORC, BACE1, RORA, CHRM2, CD81, G6PD, CXCR3, NR3C2, CYP51A1, CES2, TBXAS1, AR, SERPINA6, PTPN11, CTSD, SRD5A2, MAOB, PREP, SIGMAR1, ESR1

Column: DataSheet4.xlsx--_-Isocomene-Unnamed_1
Caption: Click here for additional data file
Genes (89): FABP5, PTGIR, AR, PTGS1, FABP4, MAPK3, SLC6A3, SPHK2, DHCR7, PTPN6, ESR1, RBP4, CES1, ADORA2A, ADORA3, PLA2G4A, ADORA1, SERPINA6, PPARG, PTGS2, FAAH, GLI1, GLI2, FFAR1, CHRM2, NR3C1, SIGMAR1, ESR2, CDC25B, PDE4D, G6PD, SRD5A2, PGR, NR1H2, RORA, HMGCR, FABP3, ATP12A, ACHE, CDC25A, POLB, CYP17A1, PTGER2, PTGER1, CTSD, NR1I3, NR1I2, SCD, NOS2, CES2, PTPN1, SREBF2, NPC1L1, SHBG, AKR1B10, PTPRF, HSD17B3, TRPV1, PPARA, CNR2, CCR5, PREP, TRPA1, TERT, SLC6A2, UGT2B7, NR1H3, ACP1, FABP1, RORC, SRD5A1, SQLE, CNR1, PLA2G1B, NR3C2, PPARD, PTGES, HSD11B1, FDFT1, CYP19A1, TOP1, CYP2C19, BCHE, SPHK1, CYP51A1, SLC6A4, PTPN2, LSS, HSD11B2

Column: DataSheet4.xlsx-β-Copaene-Unnamed_1
Caption: Click here for additional data file
Genes (23): CYP19A1, MAOB, UGT2B7, AR, TRPV1, HTR2A, CNR2, NR1I3, SLC6A2, PPARA, ESR1, NR1H3, PTGS1, CYP2C19, ACHE, SLC6A4, FAAH, SHBG, CXCR3, HSD11B1, CHRM2, MGLL, PTPN1

Column: DataSheet4.xlsx-Aromandendrene-Unnamed_1
Caption: Click here for additional data file
Genes (10): MAOB, CXCR3, NR1H3, UGT2B7, SHBG, MGLL, PPARA, CNR2, HTR2A, HSD11B1

Column: DataSheet4.xlsx-β-Sesquiphellanderene-Gene_Code
Caption: Click here for additional data file
Genes (15): ESR2, ACHE, CHRM5, MAPT, TOP2B, TOP2A, CHRM2, SLC6A3, CHRM1, ESR1, SLC6A2, BCHE, AR, CHRM3, CHRM4

Column: DataSheet4.xlsx-Naphthalene_1_2_3_4_4a_7-hexah-Unnamed_1
Caption: Click here for additional data file
Genes (90): ESR2, NR3C2, PPARA, TRPV1, FABP4, AR, AKR1B10, NR1I2, PTGS1, GPBAR1, FABP1, ADORA1, NR1I3, CYP19A1, HTR2A, MGLL, CYP17A1, ACP1, ADAM17, GLI1, TRPA1, TOP1, POLB, CYP1A2, CNR1, CNR2, PPARD, PLA2G4B, GLUL, NPC1L1, PREP, NR3C1, FABP5, ADORA2A, SERPINA6, PTGES, FABP3, RORA, PLK1, ACHE, CES2, PTPN6, CCR5, SRD5A2, PLA2G4A, ESR1, PPARG, PLA2G1B, PLA2G4C, CYP51A1, RASGRP3, FFAR1, HMGCR, RORC, UGT2B7, ADORA3, CYP2C19, HSD17B3, RBP4, CDC25B, GLI2, SCD, SREBF2, PTPN2, PRKCA, NR1H3, CES1, PGR, BCHE, PIN1, CXCR3, PTPRF, CHRM2, TERT, PTPN1, CTSD, HSD11B1, SLC6A2, G6PD, IL6, PDE4D, SIGMAR1, MAOB, SQLE, SRD5A1, SHBG, FAAH, NOS2, ALOX5, SLC6A4

Column: DataSheet4.xlsx-Germacrene_D-Unnamed_1
Caption: Click here for additional data file
Genes (82): BCHE, CYP17A1, UGT2B7, CXCR3, CES2, MGLL, CYP51A1, NR1I3, PPARG, ESR2, TRPV1, NR3C1, MAPK1, FABP3, FABP4, GLRA1, SIGMAR1, HMGCR, ALOX5, TOP1, HTR2B, PTPN1, ACHE, SLC6A2, CYP19A1, RBP4, MAPK14, CDC25A, RXRA, SRD5A1, RORB, PTGS1, SLC6A4, TNF, CHRM2, RXRB, TERT, PPARD, FAAH, ADORA2A, PPARA, FABP5, LTB4R, NR3C2, RARB, RXRG, NR1I2, CNR1, ESR1, RARA, TOP2A, MPI, RORC, VDR, SREBF2, RORA, CES1, CTSD, CNR2, POLB, NR1H3, SRD5A2, ADORA3, FABP1, PTPN2, CYP2C19, RARG, MAOB, SCD, ADRA2B, SQLE, GLI1, AR, SHBG, PGR, HTR2A, NPC1L1, GLI2, ADORA1, HSD17B3, LSS, SERPINA6

Column: DataSheet4.xlsx-α-Funebrene-Unnamed_1
Caption: Click here for additional data file
Genes (99): TERT, PRKCH, FFAR1, ESR1, SIGMAR1, PTPN6, SREBF2, TRPV1, TRPA1, PGR, HSD17B3, AR, CNR2, SERPINA6, NR1I3, ACP1, CXCR3, ADORA3, CD81, RXRB, PTGER2, SRD5A1, PTPN1, UGT2B7, SCD, RBP4, SHBG, PTPN11, CYP2C19, CYP51A1, FABP3, ADRA2B, NR3C2, DHCR7, SQLE, NR1I2, SLC6A3, FABP5, CCR5, HRH3, PPARA, PPARD, SPHK1, CES2, ADORA1, FABP1, CHRM2, G6PD, RORC, HMGCR, PPARG, ACHE, BCHE, PTGS1, ADRA2C, CNR1, SPHK2, SRD5A2, CDC25B, NOS2, FABP4, HTR2B, TOP1, CES1, PLA2G4A, PREP, MAOB, TOP2A, CYP17A1, ESR2, FAAH, NR3C1, AKR1B10, TNF, PDE4D, NR1H2, SLC6A2, CYP19A1, CDC25A, SLC6A4, MAPK3, LSS, ATP12A, NR1H3, PTPN2, HSD11B1, ADRA2A, ALOX5, PLA2G1B, PTPRF, CTSD, POLB, PTGER1, RORA, HSD11B2, PTGES, NPC1L1, TBXAS1, ADORA2A

Column: DataSheet4.xlsx-Bicyclogermacrene-Unnamed_1
Caption: Click here for additional data file
Genes (77): SIGMAR1, NR1H3, SREBF2, CCR5, SLC6A2, PTGS1, FABP3, RARA, CYP51A1, NR3C2, RORC, FAAH, ACHE, AR, UGT2B7, CYP17A1, ESR2, ADORA3, MAOB, BCHE, CHRM2, SRD5A2, ADORA2A, CTSD, FABP1, ESR1, HSD17B3, CNR2, SLC6A4, NR3C1, PPARG, VDR, TOP1, SQLE, PREP, SRD5A1, PLA2G4A, ADORA1, LSS, CYP19A1, PTGES, RARB, ALOX5, RBP4, PPARA, RORA, FDFT1, NR1I3, TERT, PTPN1, CYP2C19, CXCR3, CNR1, TRPV1, PTPN6, RARG, NPC1L1, PTPN2, PPARD, HTR2A, PGR, NR1I2, MGLL, HMGCR, SPHK2, TRPA1, SCD, CES1, FABP4, SERPINA6, SPHK1, CES2, SHBG, GLI2, GLI1, FFAR1, FABP5

Column: DataSheet4.xlsx-alpha_-Farnesene-Gene_Code
Caption: Click here for additional data file
Genes (13): FAAH, PPARD, PPARG, ALOX5, PTGS1, ALOX15, PPARA, ALOXE3, TRPV1, MAPT, TDP1, ALOX15B, CNR1

Column: DataSheet4.xlsx--δ-Cadinene-Unnamed_1
Caption: Click here for additional data file
Genes (81): NR1I2, PTPN2, NR1H3, MAOB, FABP3, POLB, ADORA3, FAAH, RXRA, BCHE, CYP19A1, PPARG, PREP, PLA2G4A, FABP4, SLC6A4, PRKCA, RASGRP3, ESR2, SERPINA6, TRPV1, RARB, SHBG, NOS2, SLC6A2, SCD, TERT, PLK1, CES1, SRD5A2, FABP5, CTSD, RBP4, CYP17A1, PTPN6, GLI1, RORC, CYP51A1, FFAR1, CYP2C19, PTGES, RXRG, HMGCR, GLI2, UGT2B7, CHRM2, ADORA2A, PLA2G4C, CNR2, SRD5A1, CES2, NR1I3, RARA, ESR1, NPC1L1, ADORA1, PTPN1, LSS, FABP1, SREBF2, ACHE, HTR2A, ALOX5, PLA2G4B, NR3C1, CNR1, NR3C2, HSD17B3, PPARD, RARG, PGR, CXCR3, AR, SIGMAR1, MGLL, TOP1, SQLE, PPARA, KMT5A, RORA, PTGS1

Column: DataSheet4.xlsx-Espatulenol-Unnamed_1
Caption: Click here for additional data file
Genes (97): RHOA, OPRD1, MMP13, ESR1, NPY2R, HIF1A, METAP2, EPHX2, HRH3, DRD2, BCHE, PIK3CB, MTNR1B, HSD11B1, ADRA1A, PABPC1, SLC6A3, PRKCQ, ESR2, PTGS2, C5AR1, CYP19A1, GRM5, KCNA5, AR, POLB, ATP12A, CHRM1, ABHD6, CHRM3, HSD17B2, EIF2AK1, PTGS1, IDO1, P2RX7, CTSS, CYP11B1, CCR9, CTSK, AKR1B10, PIK3CA, HSD17B3, ICMT, ACHE, TRPV3, CNR2, JAK1, TRPV1, NPY5R, PRKDC, OPRK1, AVPR1A, ALOX5, CYP51A1, BRD3, SCN5A, MDM2, OXTR, PER2, PIM1, PARP1, LIPA, SLC10A2, SHBG, JAK2, BRD2, MAPK14, STK3, UGT2B7, PIM2, TSPO, SCN9A, PGR, CYP11B2, NR1H3, ROCK2, SLC18A3, CCR1, CLK4, NR4A1, NQO2, BRS3, SREBF2, BRD4, MAPK8, KCNA3, PIK3CD, PLA2G7, CNR1, MTNR1A, PGGT1B, JAK3, LRRK2, NPC1L1, CYP17A1, EZH2, SLC6A4

Column: DataSheet4.xlsx--_-α-Bisabolol_oxide_B-Unnamed_1
Caption: Click here for additional data file
Genes (87): NPC1L1, CYP11B2, HTR1D, HMOX1, MPO, CDK1, PTGER1, BRD4, CA4, NPY5R, AOC3, DRD4, P2RX7, HRH2, TGFBR1, PIM1, LTA4H, CCR1, PYGL, BRD3, CNR2, PTAFR, PIM3, AR, SQLE, MAOB, F2RL3, MAPK3, NR1H3, JAK2, IL6ST, KCNA5, MDM2, MAPK8, MMP1, TRPV3, PDE10A, ABCC9, HMGCR, TYMS, KIF11, ADRA2C, THRB, MAPK1, EPHX2, MTNR1A, CA1, GCGR, CREBBP, HIF1A, HTR7, LSS, MKNK1, ABCB1, MTOR, MAPK10, JAK1, PRKDC, PER2, AKR1B1, TAAR1, TRPA1, HTR2A, BRD2, CYP11B1, HSD11B1, TYK2, NR1H2, EPHB4, PIK3CA, JAK3, OPRD1, OPRM1, CYP2C9, EGFR, MAP2K1, ADRA1B, ADORA3, MAP3K14, CNR1, MAPK14, IDO1, LRRK2, OPRK1, LIPE, PTGS1, CA6

Column: DataSheet4.xlsx-cedr-8-ene-Unnamed_1
Caption: Click here for additional data file
Genes (97): CYP2C19, HMGCR, AR, PDE4D, PTGS1, ADRA2A, PTPN6, HRH3, PTPN11, SERPINA6, CHRM2, PPARA, ADORA2A, PLA2G4A, ACHE, ESR2, SLC6A2, SLC6A3, PPARG, LSS, CTSD, HSD17B3, UGT2B7, G6PD, ALOX5, NR1H2, HTR2B, MAOB, PPARD, NPC1L1, PTPRF, CDC25B, PLA2G1B, BCHE, PTGES, TRPV1, ADRA2B, TERT, SHBG, SRD5A2, SREBF2, POLB, PTPN1, NR1I3, MAPK3, FABP1, CNR2, ADORA1, AKR1B10, SQLE, DHCR7, PTGER1, ADORA3, CYP19A1, NOS2, HSD11B1, ADRA2C, FAAH, TOP1, CES1, PTGER2, CDC25A, FFAR1, TRPA1, CES2, TBXAS1, RBP4, RORA, FABP5, HSD11B2, ACP1, SPHK2, NR3C1, NR1I2, PGR, TNF, ESR1, FABP4, SCD, PTPN2, CNR1, SLC6A4, RXRB, RORC, SRD5A1, SPHK1, SIGMAR1, CYP17A1, TOP2A, NR1H3, PRKCH, FABP3, PREP, CD81, NR3C2, CYP51A1, ATP12A

Column: DataSheet4.xlsx-Chamazulene-Unnamed_1
Caption: Click here for additional data file
Genes (58): HMGCR, CNR2, RARB, MMP2, PTGER4, HSD17B1, FOLH1, HSD17B2, SHBG, BCL2, HTR2A, ADRA2C, LDHB, HTR1D, PTGER2, ALB, TRPA1, ALOX5, PGR, KIF11, RARA, HTR7, WDR5, CA2, CNR1, MTNR1A, HRH3, MGLL, PTGER3, MCL1, MPG, MMP13, GCGR, RXRA, LDHA, PPARA, BCL2L1, MAOB, MTNR1B, GSK3B, ESR1, RARG, PTGS2, GSTA1, CYP1A2, PIN1, ESR2, AKR1B1, KDM4A, MMP12, PDK2, VDR, BCL2A1, SLC6A3, VCP, KDM1A, MAP2, PTGS1

Column: DataSheet4.xlsx-Bisaboloxide_A-Unnamed_1
Caption: Click here for additional data file
Genes (88): CREBBP, ADRA2C, CYP11B2, TAAR1, PIM3, HTR1D, MPO, LTA4H, AURKA, NR1H3, LSS, JAK1, PDE9A, CHRM3, ICMT, PDE10A, OPRM1, TRPA1, CHRM5, LIPE, JAK3, CNR1, OPRD1, PARP1, CHEK1, POLA1, UGT2B7, MAP2K1, IL6ST, CYP19A1, NPY5R, ADRB2, AR, NPC1L1, ADRB1, CA5B, TYK2, ADRB3, PRMT3, DRD4, FKBP1A, NR1H2, JAK2, MDM2, P2RX7, PER2, CHRM4, MMP3, HMGCR, GCGR, HIF1A, MTNR1A, CNR2, PDE7A, CYP2C9, EGFR, PIM1, MAPK11, TRPV3, MAPK1, MAP3K14, LRRK2, AOC3, BRD4, RASGRP1, PTGS1, IDO1, HMOX1, STAT3, CYP11B1, ELANE, PYGL, PTAFR, MKNK1, TYMS, CDK1, PLA2G7, DRD2, CDC7, C5AR1, MAPK8, MAPK14, MMP1, F2RL3, ABCC9, CA6, SQLE, EPHX2

Column: DataSheet4.xlsx-Hexahydrofarnesyl_acetone-Unnamed_1
Caption: Click here for additional data file
Genes (96): CCR1, BRD4, CTSK, PIK3CG, NMBR, NAMPT, C3AR1, CHRM1, GRM5, NR1I3, DRD3, CA2, F2, CTSB, TSPO, HTR6, CACNA2D1, CYP3A4, CSF1R, GRM1, SRD5A2, LDLR, GPR119, SIRT2, HSD3B1, ICMT, F10, PTGES, MGLL, SCN9A, SRD5A1, NPY5R, CNR2, RORC, TAOK3, MTNR1A, ALPL, PIM1, HTR2C, PRSS1, DRD2, SLC6A9, PTGER1, NR3C1, HSP90AA1, EPHX1, PIM3, OPRD1, NAAA, KDR, CA4, SCD, OPRM1, HSD17B2, TACR1, CA1, HSP90AB1, MAPK13, PON1, ACACA, GPR88, OXTR, EPHX2, CNR1, PTGS2, HTR2A, MAPK14, CES1, PTAFR, PGR, CYP11B2, CHEK1, ESR2, P2RX7, CHRM3, PAOX, AVPR2, C5AR1, MDM2, SOAT1, CYP11B1, CTRC, CES2, CCR5, SCN5A, ACACB, CTSH, S1PR3, CTSL, CYP19A1, TRPM8, MTNR1B, CCR2, ACHE, AR, PARP1

Column: DataSheet4.xlsx-Z_-ene-yne-Dicycloether-Unnamed_1
Caption: Click here for additional data file
Genes (94): AR, TRPV1, ADAM17, FGFR1, ALOX15, MAPK10, MTNR1B, SLC6A3, NR3C1, ADORA2A, FAAH, PREP, JAK2, ROCK2, PTAFR, KDR, ADRA1A, HRH3, MAPK14, AURKB, MTNR1A, PIM1, AGPAT2, HTR2C, PIM3, ESR2, SLC27A4, SLC6A2, PIN1, ADORA1, KCNK3, HRH4, MME, FBP1, CNR2, RIPK2, PTGS2, MMP14, CDC25B, RPS6KA5, CYP19A1, HSD11B1, KCNK9, GSK3A, KCNA3, HTR2B, EPHX1, MMP13, CSF1R, NAT1, SLC6A4, IMPDH2, BRD4, VCAM1, CTSB, HMOX1, MMP3, ADAMTS5, MCL1, ADORA3, NR4A1, ADAMTS4, CDK4, GRM4, AKR1B1, MMP2, MPO, ADORA2B, QPCT, SLC11A2, F2, INSR, IGF1R, PDGFRB, GCGR, PTPN1, CDC7, JAK3, CDK2, GLP1R, HCRTR2, MAPK9, NTRK1, HSP90AA1, PIM2, PTK2B, MAPK1, MAOB, GRM5, MAPK8, GSK3B, PTGS1, HCRTR1, EGFR

Column: DataSheet5.xlsx-German_chamomile_targets-gene
Caption: Click here for additional data file
Genes (517): ERBB2, ADORA2B, NFKB1, STK3, PDGFRB, MAPK13, BCHE, IGFBP3, HRH4, APOBEC3G, ADAM33, PPARA, ADCY1, DHFR, MME, KCNK3, RARB, TGFBR1, SCN5A, P2RX7, PYGL, MMP2, HTR2A, HTR1E, FDFT1, NTRK1, CHEK1, FABP4, ESR2, CYP2D6, MLNR, SLC27A4, RASGRP1, SLC6A3, CA6, APOBEC3A, PLG, AGPAT2, TLR2, HSD11B2, ALK, CREBBP, SQLE, MGLL, PGGT1B, OPRD1, PLA2G4A, FASN, PRKDC, ACHE, S1PR5, C3AR1, CACNA2D1, KDM4A, CXCR3, MMP3, CHRM1, SREBF2, PDE3B, HSP90AA1, PTGES, AR, ALB, SOAT1, ALOX15, IGF1R, PDE3A, ALOX5, NOD1, GGPS1, LRRK2, CTSS, AKR1B10, GRM4, GSTA1, VCP, PSEN1, PIK3CA, GABRA5, CCR2, CYP51A1, FABP1, ADORA2A, NPY2R, MPI, OXER1, CA4, PLA2G7, LIPE, RORA, GMNN, OPRL1, PRSS1, GPBAR1, EZH2, SENP7, SRD5A2, CHRNA7, CASP3, ATR, CES2, CDC25C, RHOA, ENGASE, PIK3CD, KDM2A, TSHR, RORC, KDM5C, HRH3, CTSD, FOLH1, HSPA1A, HMOX1, PRKCA, MAPK9, IL6ST, TAOK3, CYP24A1, THRB, NR1H3, MTNR1B, CNR2, GZMB, F2RL3, GLA, VDR, NR1H4, ADRA2B, TOP2A, TERT, DRD5, KDR, CTRC, GPR35, ADAMTS4, MAPK11, KCNK9, LDLR, AHR, CDK4, NR5A2, ALOXE3, HDAC1, CTDSP1, HCRTR2, PDE4A, MPG, CYSLTR1, SRD5A1, AKR1B1, NQO2, TOP2B, PTGER4, MMP1, MAPK1, LMNA, FGFR1, IMPDH1, PLK1, HSD11B1, MAP2K1, ACP1, BRD2, FDPS, CCR9, RARG, NISCH, OPRK1, HSD17B1, AHCY, GLI2, GRM5, DRD3, RBP4, GPR88, MTNR1A, KIF11, CSF1R, AVPR1A, HDAC3, EBP, BRD4, CYP2B6, CAPN1, NPY1R, RORB, PARP1, SLC18A3, MIF, CHRM3, LDHB, PRKCD, MMP14, GSK3B, TNF, CA5B, IGFBP6, FAAH, GLRA1, MAOA, BCL2, CDK2, PRMT3, FKBP1A, HTR1A, NOS1, PDK2, PTPN6, CHRM2, SLC6A2, HTR2C, SLCO1B3, IDE, HPGD, KDM1A, PIN1, IGFBP1, PRCP, ULK3, ZAP70, BBOX1, F10, PTGER2, MAP2, ABHD6, DPP7, ADRB2, NAMPT, AOC3, SLC6A9, DRD2, RXRB, NAAA, KCNH2, CYP17A1, GRM2, POLA1, CYP2C19, SERPINA6, IDO1, TRPV1, CYP1A2, NPY5R, KMT5A, CA2, CTSH, MMP17, PTK2B, OPRM1, CHRM5, CYP2A6, IGFBP5, LSS, GRIA4, PTGDR, HRH2, PNMT, RYR1, GCGR, PER2, VHL, ATG4B, CNR1, XBP1, EIF2AK1, MAPK10, HTR7, LIPA, SERPINE1, TP53, SPHK2, EPHB4, VCAM1, NPC1L1, SIGMAR1, PABPC1, HTR1B, IL6, PTPN7, LTB4R, AKR1C3, NR1I3, SLC5A2, UGT2B7, CTSL, NR4A1, MAPK8, HCAR2, CA1, ADRA1B, MTOR, CYP19A1, GRIK1, GABRR1, HTR2B, NR1H2, DNMT1, TAAR1, EGFR, PTGER1, BCL2L1, CYP11B2, PLA2G4C, JAK2, ALOX15B, PDE7A, PREP, HTR4, BCL2A1, NAT1, PRKCH, PLA2G1B, CTSK, P2RX4, ADAMTS5, MMP12, FABP3, ESR1, PDE9A, PTPN5, S1PR4, PDF, TACR1, MAP2K2, DHODH, PAOX, USP2, CRHR1, GABRB3, GPR119, ADRA1A, PTAFR, HDAC2, FABP5, EPAS1, EPHA8, FFAR1, NR3C1, GALR3, SIK2, CTSC, PDE4B, NR1I2, CCR1, TOP1, RELA, PPARG, IGFBP2, GABRA2, SLC11A2, F2, BLM, PTGS1, KCNA5, CDC25B, CILK1, ADRA2A, CA12, PIM1, KISS1R, HTR6, LTA4H, RARA, CDC25A, SCD, DRD1, NMBR, SLC6A4, MAOB, DRD4, EBPL, NOS2, BRD3, ACACB, ADORA3, PIM2, PTPRF, ICMT, ROCK2, GPR55, GSK3A, TYMS, ADRB3, PTPN2, TDP1, LPAR3, MAPT, PGR, GLI1, GPR18, CYP2C9, JAK1, RASGRP3, CASP9, CYP11B1, HDAC11, MKNK1, STAT3, AKT1, ADRB1, DPP8, MCL1, NR5A1, SLCO1B1, TBXAS1, GABRA3, RIPK2, JAK3, HCRTR1, RXRA, FBP1, HSD17B3, STAT5B, PTPN11, TRPA1, PPARD, DUSP3, CYP3A4, PDE10A, HSD3B1, PDE4D, DPP4, S1PR1, SIRT2, PTGS2, SLC22A2, MPO, CDC7, MMP9, EPHX1, HSP90AB1, HIF1A, NR3C2, PIK3CB, PLA2G4B, ELANE, ABCB1, MAPK3, TRPM8, AURKB, POLB, ADORA1, QPCT, HDAC6, PLAUR, CHRM4, S1PR3, MAP3K14, ADRA2C, HTR1D, GRM1, SHBG, PTPN1, RXRG, TYK2, RPS6KA5, PTGDR2, AVPR2, OXTR, CHRNA4, CCR5, MMP13, WDR5, CLK4, ERBB3, IMPDH2, HMGCR, PSMB2, MAPK14, IGFBP4, SLC10A2, METAP2, KCNA3, PON1, SLC5A7, AURKA, C5AR1, PRKCQ, PTGIR, STS, CTSB, NFE2L2, SPHK1, SCN9A, GLP1R, ALPL, LDHA, NOS3, BACE1, GBA1, ABCC9, PTGER3, ACACA, TLR9, BRS3, MAP3K4, DHCR7, CDK1, PIM3, HSD17B2, G6PD, INSR, CES1, TSPO, CD81, EHMT2, CA9, EPHX2, ADAM17, GLUL, GABRA1, MDM2, PIK3CG, TRPV3, S1PR2, ATP12A
